Gene lists read by software from the paper's tables and supplementary files (Rummagene). Names were converted to human gene symbols, whatever the organism studied; row order is not kept.

Genes (8): CPA3, CX3CR1, RHOV, SACK1A, SFTPB, SLC34A2, SPOCK1, TMEM125
Column: v1.xml-Table_1-Gene

Genes (97): ACKR1, ADCY4, ADGRL2, ADGRL4, AFAP1L1, ARHGAP29, ARHGEF15, BAALC, BCL6B, BTNL9, C1orf115, CA4, CALCRL, CAV1, CAVIN2, CCL14, CCL21, CCM2L, CD93, CDH5, CLDN5, CLEC14A, CTNNAL1, CYTL1, CYYR1, DIPK2B, DLL4, DNASE1L3, ECSCR, EGFL7, EMCN, ENPP2, EPAS1, ERG, ESAM, FAM107A, FAM110D, FAM167B, FCN3, FLT1, FLT4, FOXF1, GALNT18, GIMAP8, GNG11, GPIHBP1, GPR146, HEY1, HSPA12B, HYAL2, IL33, JAM2, JCAD, KANK3, LDB2, LIFR, LYVE1, MMRN1, MMRN2, MYCT1, MYZAP, NDRG4, NOSTRIN, NOTCH4, NOVA2, NPR3, NRN1, PALMD, PCDH12, PCDH17, PLVAP, PODXL, PTPRB, RAMP2, RAMP3, RASIP1, RGS5, RHOJ, ROBO4, SELP, SEMA6A, SLC6A4, SLCO2A1, SOX17, SOX18, SOX7, SSTR1, TEK, THSD1, TIE1, TM4SF18, TMEM100, TSPAN18, TSPAN7, USHBP1, VIPR1, VWF
Column: 12935_2026_4403_MOESM2_ESM.xlsx-Table_S3-Table_S3_The_top-100_marker_genes_of_each_cell_type

Genes (97): A2M, ACTA2, ACTG2, ADAMTS12, ADAMTS8, ADAMTSL2, AEBP1, ANGPT1, ANTXR1, AOC3, ASPN, BGN, BMP5, C1R, C1S, CACNA1C, CALD1, CDH11, CFH, CNN1, COL10A1, COL1A1, COL1A2, COL3A1, COL5A1, COL5A2, COL6A1, COL6A2, COL6A3, COL8A1, CTHRC1, DKK3, EDNRA, EGFL6, ELN, EMILIN1, FAP, FGF7, FGFR4, FMOD, FOXS1, FRZB, GPC3, HTRA3, INMT, ITGA8, ITGBL1, LAMB1, LMCD1, LMOD1, LOXL1, LTBP2, LUM, MDFI, MFAP2, MFAP4, MMP11, MMP2, MOXD1, MXRA5, MXRA8, MYH10, MYH11, MYL9, MYLK, NBL1, NKD2, NR2F1, PCOLCE, PDE5A, PDGFRA, PDGFRB, PDLIM3, PIEZO2, PLEKHH2, PLN, PPP1R14A, PRELP, PRKG1, RARRES2, RASL12, RERG, ROBO2, SCN7A, SGCA, SGIP1, SULF1, TAGLN, TBX2, TCF21, THBS2, THY1, TMEM119, TPM2, VEGFD, WFDC1, WNT2
Column: 12935_2026_4403_MOESM2_ESM.xlsx-Table_S3-Unnamed_1

Genes (98): ABCA10, ABCA8, ABCA9, ABI3BP, ADAM33, ADAMTS1, ADAMTSL1, ADAMTSL3, ADH1B, AKAP12, ANGPTL1, ANGPTL5, ANK2, AOX1, APOD, BCHE, BICC1, BOC, C1QTNF3, C1R, C1S, C7, CADM3, CCDC80, CCN5, CD248, CHRDL1, CNTFR, COL1A2, COL6A2, CPE, CPXM2, CRISPLD2, CRYAB, CTSF, CTSK, DCLK1, DCN, DDR2, DPT, EBF1, ECM2, EFEMP1, ENTPD2, F10, FAIM2, FAM180B, FBLN1, FBLN2, FBN1, FIBIN, FSTL1, FXYD1, GAS1, GASK1A, GFRA1, GSTM3, GSTM5, HAS1, HSPB6, IGFBP5, IGFBP6, IGSF10, ISLR, LEPR, LHFPL6, LRRN4CL, LTBP4, MATN2, MEDAG, MFAP5, MT1A, MYOC, NPY1R, OAF, OGN, OMD, OSR1, PAMR1, PDGFRL, PI16, PLAC9, PODN, PRRX1, PTGIS, RARRES1, RSPO3, SCARA5, SERPINF1, SFRP1, SFRP2, SFRP4, SLIT2, SMOC2, SPOCK1, SVEP1, TNXB, VIT
Column: 12935_2026_4403_MOESM2_ESM.xlsx-Table_S3-Unnamed_2

Genes (69): ABCB9, AKAP19, AMPD1, ARSA, BRSK1, CCDC144A, CCR10, CD27, CD38, CD79A, CHPF, CLMB, COL9A3, CPNE5, CRELD2, DERL3, DNAJB9, DPEP1, E2F5, EAF2, FCRL2, FCRL5, FKBP11, FKBP2, GMPPB, GNG7, HERPUD1, IGLL5, ITM2C, JCHAIN, JSRP1, KCNN3, LMAN1, LMF1, LMTK3, MANEA, MANF, MEI1, MZB1, NUCB2, PAIP2B, PDK1, PIM2, PKHD1L1, PLPP5, PNOC, POU2AF1, PRDX4, PSAT1, RAB30, RASSF6, SDF2L1, SEC11C, SLAMF7, SLC17A9, SPAG4, SPATS2, SRPRB, SSR4, ST6GALNAC4, TNFRSF17, TOP6BL, TPD52, TXNDC11, TXNDC15, UBE2J1, WNT10A, XBP1, ZBP1
Column: 12935_2026_4403_MOESM2_ESM.xlsx-Table_S3-Unnamed_4

Genes (86): ADAM28, AFF3, AIM2, ARHGAP24, BANK1, BCAS4, BCL11A, BLK, BLNK, CCR7, CD19, CD22, CD37, CD40, CD70, CD72, CD79A, CD79B, CD83, CHI3L2, CLECL1, CXCR5, CYB561A3, DRAM2, EAF2, EBF1, FCER2, FCMR, FCRL1, FCRL2, FCRLA, GAPT, GNB5, GNG7, GPR18, GPR183, HLA-DOB, HVCN1, INPP5D, IRAG2, IRF8, JCHAIN, KDM4B, LTB, LY86, LY9, MEF2C, MS4A1, NCOA3, NEIL1, NFKBID, NIBAN3, ORAI2, P2RX5, PAX5, PKIG, PNOC, POU2AF1, POU2F2, PRDM2, QRSL1, RAB30, RALGPS2, RHOH, RIC3, RUBCNL, S1PR2, SEL1L3, SELL, SHISAL2A, SIDT1, SMARCB1, SMIM14, SPIB, ST6GAL1, STAG3, STAP1, STRBP, SWAP70, TCL1A, TMEM156, TNFRSF13B, TNFRSF13C, TPD52, VPREB3, ZCCHC7
Column: 12935_2026_4403_MOESM2_ESM.xlsx-Table_S3-Unnamed_5

Genes (98): ACP5, ADA2, AIF1, ALDH2, ALOX5, APOC1, APOE, BCL2A1, C1QA, C1QB, C1QC, C1orf162, C5AR1, CAPG, CCDC88A, CD14, CD163, CD68, CD86, CLEC7A, CPVL, CST3, CSTA, CTSB, CTSL, CTSS, CTSZ, CXCL16, CXCL3, CXCL8, CYBB, CYP27A1, DAB2, FABP4, FBP1, FCER1G, FCGR1A, FCGR2A, FCGRT, GCHFR, GLRX, GPNMB, GPX1, GRINA, GRN, GSTO1, HCK, HLA-DMA, HLA-DMB, HLA-DPA1, HLA-DQA1, HLA-DQB1, IFI30, IGSF6, IL1B, LGALS9, LST1, LTA4H, LY96, LYZ, MARCO, MCEMP1, MNDA, MRC1, MS4A4A, MS4A6A, MS4A7, MSR1, NCF2, OLR1, OSCAR, PILRA, PLAUR, PLBD1, PPT1, PSAP, PYCARD, RAB31, RETN, RNF130, S100A8, S100A9, SAMHD1, SLC11A1, SLC15A3, SLC31A2, SLC7A7, SLCO2B1, SNX10, SPI1, STXBP2, TGFBI, TNFSF13B, TREM1, TREM2, TYMP, TYROBP, VSIG4
Column: 12935_2026_4403_MOESM2_ESM.xlsx-Table_S3-Unnamed_6

Genes (96): ABHD17A, ABI3, ADGRG1, AKNA, AKR1C3, AOAH, APMAP, ARL4C, ASCL2, BIN2, BPGM, C12orf75, C1orf21, CCL4, CCL5, CD160, CD244, CD247, CD300A, CD7, CDKN2D, CEP78, CHST12, CHST2, CLIC3, CMC1, CST7, CTSW, CX3CR1, DIP2A, EOMES, FASLG, FCGR3A, FCRL6, FGFBP2, GFOD1, GK5, GNG2, GNLY, GTF3C1, GZMA, GZMB, GZMH, GZMM, HSH2D, IFITM2, IL2RB, ITGB2, ITGB7, KIR2DL3, KIR3DL2, KLRB1, KLRC1, KLRC2, KLRD1, KLRF1, LAIR2, MATK, MCTP2, MIB2, MYBL1, MYO1F, MYOM2, NCR1, NCR3, NKG7, PLAC8, PLEKHF1, PRF1, PRR5L, PRSS23, PTGDR, PTGER2, PTPN4, PYHIN1, RAB29, RAB37, RASA3, RASSF1, S100B, S1PR5, SAMD3, SH2D1B, SLC15A4, SPON2, SYNGR1, TBX21, TFDP2, TMEM71, TMIGD2, TPST2, TSPAN32, TTC38, TXK, XCL2, ZAP70
Column: 12935_2026_4403_MOESM2_ESM.xlsx-Table_S3-Unnamed_8

Genes (95): ADGRF1, AGR2, ASS1, B3GNT3, C19orf33, C4BPB, CD24, CDKN2A, CEACAM5, CEACAM6, CHL1, CLDN3, CLDN6, CLDN9, CRABP2, CRLF1, CST6, DCBLD2, DNAJC12, DSG2, DSP, EPN3, GALNT14, GOLM1, GPR87, HMGA2, HS6ST2, IGFBP3, IGSF9, ITGA2, JUP, KRT15, KRT16, KRT17, KRT19, KRT23, KRT7, KRT80, LCN2, LGALS7B, LSR, LY6D, LYPD1, MAL2, MB, MDK, MET, MEX3A, MEX3D, MMP7, MUC16, MUC4, MYEOV, NECTIN4, NET1, NMU, NTS, PKP3, PLPP2, PODXL2, PRAME, PRSS22, PSCA, PTPRH, PTPRZ1, PXDN, PYCR1, RAC3, RHOD, RHOV, S100A16, S100A2, S100P, SAA1, SACK1A, SERINC2, SLC16A9, SMIM5, SOX11, SOX4, SRD5A3, ST14, SYT12, SYT8, TFAP2A, TMEM132A, TMEM184A, TNC, TNFRSF21, TRPM4, TSPAN6, VGLL1, VSTM2L, VTCN1, ZG16B
Column: 12935_2026_4403_MOESM2_ESM.xlsx-Table_S3-Unnamed_9

Genes (90): ABCC3, ABHD17C, ADH1C, AGR3, AQP5, ARHGAP42, ARNT2, ASCC2, ASPH, ASPHD1, ATP10B, BAIAP2, CAPN8, CEACAM6, CHI3L1, CHIA, CIT, CLDN10, CP, DNTTIP1, DPP4, EPS8, ERBB3, ERRFI1, ETV4, FBXL18, FILIP1, GDF15, GJB1, GPRC5C, GPX2, HABP2, HGD, HHLA2, HOXD1, HSD17B1, IL37, KCNK1, KCNK5, KCNQ3, KRT78, KRTCAP3, LEMD1, LGALS4, LGR4, LMO3, LRAT, MARVELD3, MEGF11, MET, MMP1, MMP28, MUC21, MUC3A, NAPSA, NEK8, NOL3, NOVA1, OVOL1, PCP4L1, PDE4C, PLA2G10, POLG2, PON3, PPP1R1B, PTPN13, SCGB2A1, SCGB3A2, SDC1, SEZ6L2, SFTPA2, SHISA3, SLC22A31, SLC60A1, SNX21, STK32A, SULT1C2, TANC2, TCIM, TFPI, TFPI2, TM4SF4, TMEM45B, TMPRSS4, TMT1B, TOM1L1, TOX3, WFDC2, WFDC3, ZNF750
Column: 12935_2026_4403_MOESM2_ESM.xlsx-Table_S3-Unnamed_10

Genes (90): ABCA3, AGER, AK1, ALPL, AQP4, ARFGEF3, AZGP1, BMP2, C16orf89, C4BPA, CACNA2D2, CADM1, CDS1, CFAP144, CFAP221, CFAP276, CFAP90, CIMAP3, CIMIP1, CLDN18, CPB2, CRTAC1, CXCL17, CYB5A, CYP4B1, DHCR24, DMBT1, DUOX1, DUOXA1, DYNLRB2, EVA1A, FASN, FGFR2, FGGY, FLRT3, FOLR1, FXYD3, GGTLC1, GKN2, GSTA1, HHIP, HOATZ, HSD17B6, IRX2, IRX3, ITGB6, KCNJ15, LAMP3, LGI3, LMO7, LRRC36, LRRIQ1, LRRK2, MACROD2, MFSD2A, MS4A8, NAPSA, NECAB1, NEDD4L, NKX2-1, NTN4, PEBP4, PGC, PIGR, PLA2G1B, PLA2G4F, PPP1R14C, RASGRF1, RNASE1, RSPH1, S100A14, SELENBP1, SFTA2, SFTPA1, SFTPA2, SFTPB, SFTPC, SFTPD, SLC34A2, SLPI, SPMIP6, SUSD2, TACC2, TMEM125, TNNC1, TPPP3, VEPH1, VSIG2, WIF1, ZNF385B
Column: 12935_2026_4403_MOESM2_ESM.xlsx-Table_S3-Unnamed_11

Genes (88): ADORA2A, B2M, BTLA, BTNL2, CD160, CD244, CD27, CD274, CD276, CD28, CD40, CD40LG, CD48, CD70, CD80, CD86, CD96, CSF1R, CTLA4, CXCL12, CXCR4, ENTPD1, HAVCR2, HHLA2, HLA-A, HLA-B, HLA-C, HLA-DMA, HLA-DMB, HLA-DOA, HLA-DOB, HLA-DPA1, HLA-DPB1, HLA-DQA1, HLA-DQA2, HLA-DQB1, HLA-DRA, HLA-DRB1, HLA-E, HLA-F, HLA-G, ICOS, ICOSLG, IDO1, IL10, IL10RB, IL2RA, IL6, IL6R, KDR, KIR2DL1, KIR2DL3, KLRC1, KLRK1, LAG3, LGALS9, LTA, MICB, NT5E, PDCD1, PDCD1LG2, PVR, RAET1E, TAP1, TAP2, TAPBP, TGFB1, TGFBR1, TIGIT, TMIGD2, TNFRSF13B, TNFRSF13C, TNFRSF14, TNFRSF17, TNFRSF18, TNFRSF25, TNFRSF4, TNFRSF8, TNFRSF9, TNFSF13, TNFSF13B, TNFSF14, TNFSF15, TNFSF18, TNFSF4, TNFSF9, ULBP1, VTCN1
Column: 12935_2026_4403_MOESM2_ESM.xlsx-Table_S4-Table_S4_The_immunoregulatory_gene_expression_comparisons_between_C1_and_C2_LUADs

Genes (1055): A2M, ABCA10, ABCA3, ABCA8, ABCA9, ABCB9, ABCC3, ABHD17A, ABHD17C, ABI3, ABI3BP, ACAP1, ACKR1, ACP5, ACSL4, ACTA2, ACTG2, ADAM12, ADAM28, ADAM33, ADAMTS1, ADAMTS12, ADAMTS8, ADAMTSL1, ADAMTSL2, ADAMTSL3, ADCY4, ADGRF1, ADGRG1, ADGRL2, ADGRL4, ADH1B, ADH1C, ADRB2, AEBP1, AFAP1L1, AFF3, AGER, AGR2, AGR3, AIF1, AIM2, AK1, AKAP12, AKAP19, AKNA, AKR1C3, ALDH2, ALOX5, ALPL, AMPD1, ANGPT1, ANGPTL1, ANGPTL5, ANK2, ANKRD28, ANTXR1, AOAH, AOC3, AOX1, AP1S3, APMAP, APOBEC3G, APOC1, APOD, APOE, AQP4, AQP5, ARFGEF3, ARHGAP24, ARHGAP29, ARHGAP42, ARHGDIB, ARHGEF15, ARHGEF6, ARL4C, ARNT2, ARSA, ASCC2, ASCL2, ASPH, ASPHD1, ASPN, ASS1, ATP10B, ATP6V0A2, AZGP1, B3GNT3, BAALC, BACE2, BAIAP2, BANK1, BCAS4, BCHE, BCL11A, BCL11B, BCL2A1, BCL6B, BGN, BICC1, BIN2, BIRC3, BLK, BLNK, BMP2, BMP5, BOC, BPGM, BRSK1, BTG1, BTK, BTNL9, C12orf75, C16orf89, C19orf33, C1QA, C1QB, C1QC, C1QTNF3, C1R, C1S, C1orf115, C1orf162, C1orf21, C4BPA, C4BPB, C5AR1, C7, CA4, CACNA1C, CACNA2D2, CADM1, CADM3, CADPS, CALB2, CALCRL, CALD1, CAMK4, CAPG, CAPN8, CATSPER1, CAV1, CCDC144A, CCDC80, CCDC88A, CCL14, CCL21, CCL4, CCL5, CCM2L, CCR10, CCR7, CD14, CD160, CD163, CD19, CD2, CD22, CD24, CD244, CD247, CD248, CD27, CD28, CD300A, CD37, CD38, CD3D, CD3E, CD3G, CD40, CD48, CD5, CD52, CD6, CD68, CD69, CD7, CD70, CD72, CD79A, CD79B, CD82, CD83, CD86, CD8A, CD8B, CD93, CD96, CDC42SE2, CDH11, CDH5, CDK15, CDKN2A, CDKN2D, CDS1, CEACAM5, CEACAM6, CEP78, CFAP144, CFAP221, CFAP276, CFAP90, CFH, CHI3L1, CHI3L2, CHIA, CHL1, CHPF, CHRDL1, CHST12, CHST2, CIMAP3, CIMIP1, CIT, CLDN10, CLDN18, CLDN3, CLDN5, CLDN6, CLDN9, CLEC14A, CLEC2D, CLEC7A, CLECL1, CLIC3, CLMB, CLU, CMC1, CNN1, CNOT6L, CNRIP1, CNTFR, COL10A1, COL1A1, COL1A2, COL3A1, COL5A1, COL5A2, COL6A1, COL6A2, COL6A3, COL8A1, COL9A3, CORO1A, CP, CPA3, CPB2, CPE, CPNE5, CPVL, CPXM2, CRABP2, CRELD2, CREM, CRISPLD2, CRLF1, CRTAC1, CRYAB, CSF1, CST3, CST6, CST7, CSTA, CTHRC1, CTNNAL1, CTNNBL1, CTSB, CTSF, CTSG, CTSK, CTSL, CTSS, CTSW, CTSZ, CTTNBP2, CX3CR1, CXCL16, CXCL17, CXCL3, CXCL8, CXCR3, CXCR4, CXCR5, CXCR6, CYB561A3, CYB5A, CYBB, CYP27A1, CYP4B1, CYTIP, CYTL1, CYYR1, DAB2, DCBLD2, DCLK1, DCN, DDIT4, DDR2, DDX24, DERL3, DHCR24, DHRS9, DIP2A, DKK3, DLL4, DMBT1, DNAJB9, DNAJC12, DNASE1L3, DNTTIP1, DPEP1, DPP4, DPT, DRAM2, DSG2, DSP, DUOX1, DUOXA1, DUSP14, DUSP2, DUSP4, DUSP6, DYNLRB2, DYNLT5, E2F5, EAF2, EBF1, ECM2, ECSCR, EDNRA, EFEMP1, EGFL6, EGFL7, ELL2, ELN, EMB, EMCN, EMILIN1, EML4, ENPP2, ENPP3, ENTPD2, EOMES, EPAS1, EPN3, EPS8, ERBB3, ERG, ERRFI1, ESAM, ETV4, EVA1A, EVL, F10, FABP4, FAIM2, FAM107A, FAM110D, FAM167B, FAM180B, FAP, FASLG, FASN, FBLN1, FBLN2, FBN1, FBP1, FBXL18, FCER1A, FCER1G, FCER2, FCGR1A, FCGR2A, FCGR3A, FCGRT, FCMR, FCN3, FCRL1, FCRL2, FCRL5, FCRL6, FCRLA, FER, FGF7, FGFBP2, FGFR2, FGFR4, FGGY, FIBIN, FILIP1, FKBP11, FKBP2, FLRT3, FLT1, FLT3LG, FLT4, FMOD, FNBP1, FOLR1, FOXF1, FOXS1, FRZB, FSTL1, FXYD1, FXYD3, FYN, GALC, GALNT14, GALNT18, GALNT6, GAPT, GAS1, GATA1, GATA2, GATA3, GCHFR, GCSAML, GDF15, GFOD1, GFRA1, GGTLC1, GIMAP8, GJB1, GK5, GKN2, GLRX, GMPPB, GMPR, GNB5, GNG11, GNG2, GNG7, GNLY, GOLM1, GPC3, GPIHBP1, GPNMB, GPR146, GPR171, GPR18, GPR183, GPR65, GPR87, GPRC5C, GPX1, GPX2, GRAP2, GRINA, GRN, GSTA1, GSTM3, GSTM5, GSTO1, GTF3C1, GZMA, GZMB, GZMH, GZMK, GZMM, HABP2, HAS1, HCK, HCST, HDC, HERPUD1, HEY1, HGD, HHIP, HHLA2, HLA-A, HLA-DMA, HLA-DMB, HLA-DOB, HLA-DPA1, HLA-DQA1, HLA-DQB1, HMGA2, HOATZ, HOXD1, HPGD, HPGDS, HS3ST1, HS6ST1, HS6ST2, HSD17B1, HSD17B6, HSH2D, HSPA12B, HSPB6, HTRA3, HVCN1, HYAL2, ICAM3, ICOS, IFI30, IFITM2, IGFBP3, IGFBP5, IGFBP6, IGLL5, IGSF10, IGSF6, IGSF9, IL18R1, IL1B, IL2RB, IL2RG, IL32, IL33, IL33R, IL37, IL7R, INMT, INPP5D, IRAG2, IRF8, IRX2, IRX3, ISG20, ISLR, ITGA2, ITGA8, ITGB2, ITGB6, ITGB7, ITGBL1, ITM2A, ITM2C, JAM2, JCHAIN, JSRP1, JUP, KANK3, KCNH2, KCNJ15, KCNK1, KCNK5, KCNMB1, KCNN3, KCNQ3, KDM4B, KIR2DL3, KIR3DL2, KIT, KLRB1, KLRC1, KLRC2, KLRD1, KLRF1, KRT15, KRT16, KRT17, KRT19, KRT23, KRT7, KRT78, KRT80, KRTCAP3, LAG3, LAIR2, LAMB1, LAMP3, LAPTM4A, LAT, LAT2, LCK, LCN2, LDB2, LEMD1, LEO1, LEPR, LEPROTL1, LGALS4, LGALS7B, LGALS9, LGI3, LGR4, LIF, LIFR, LMAN1, LMCD1, LMF1, LMO3, LMO4, LMO7, LMOD1, LMTK3, LOXL1, LRAT, LRRC36, LRRIQ1, LRRK2, LRRN4CL, LSR, LST1, LTA4H, LTB, LTBP2, LTBP4, LTC4S, LUM, LY6D, LY86, LY9, LY96, LYPD1, LYVE1, LYZ, MACIR, MACROD2, MAL2, MANEA, MANF, MAOB, MARCO, MARVELD3, MATK, MATN2, MB, MCEMP1, MCTP2, MDFI, MDK, MEDAG, MEF2C, MEGF11, MEI1, MET, MEX3A, MEX3D, MFAP2, MFAP4, MFAP5, MFSD2A, MIB2, MITF, MMP1, MMP11, MMP2, MMP28, MMP7, MMRN1, MMRN2, MNDA, MOXD1, MRC1, MS4A1, MS4A2, MS4A4A, MS4A6A, MS4A7, MS4A8, MSR1, MSRA, MT1A, MUC16, MUC21, MUC3A, MUC4, MXRA5, MXRA8, MYBL1, MYCT1, MYEOV, MYH10, MYH11, MYL9, MYLK, MYO1F, MYOC, MYOM2, MYZAP, MZB1, NAPSA, NBL1, NCF2, NCOA3, NCR1, NCR3, NDRG4, NECAB1, NEDD4L, NEIL1, NEK8, NET1, NFKBID, NKD2, NKG7, NKX2-1, NMT2, NMU, NOL3, NOSTRIN, NOTCH4, NOVA1, NOVA2, NPR3, NPY1R, NR2F1, NRN1, NTM, NTN4, NTRK1, NTS, NUCB2, OAF, OGN, OLR1, OMD, ORAI2, OSCAR, OSR1, OVOL1, P2RX1, P2RX5, P2RY14, PAIP2B, PALMD, PAMR1, PAQR5, PAX5, PBXIP1, PCDH12, PCDH17, PCOLCE, PCP4L1, PDE4C, PDE5A, PDGFRA, PDGFRB, PDGFRL, PDK1, PDLIM3, PEBP4, PGC, PI16, PIEZO2, PIGR, PIK3IP1, PILRA, PIM2, PKHD1L1, PKIG, PKP3, PLA2G10, PLA2G1B, PLA2G4F, PLAC8, PLAC9, PLAUR, PLBD1, PLEKHF1, PLEKHH2, PLN, PLPP2, PLPP5, PLVAP, PNOC, PODN, PODXL, PODXL2, POLG2, PON3, POU2AF1, POU2F2, PPP1R14A, PPP1R14C, PPP1R1B, PPT1, PRAME, PRDM2, PRDX4, PRELP, PRF1, PRKG1, PRR5L, PRRX1, PRSS22, PRSS23, PSAP, PSAT1, PSCA, PTGDR, PTGER2, PTGIS, PTGS1, PTPN13, PTPN4, PTPRB, PTPRC, PTPRH, PTPRZ1, PXDN, PYCARD, PYCR1, PYHIN1, QRSL1, RAB27B, RAB29, RAB30, RAB31, RAB37, RAC3, RALGPS2, RAMP2, RAMP3, RARRES1, RARRES2, RASA3, RASGRF1, RASIP1, RASL12, RASSF1, RASSF6, RCAN3, RENBP, RERG, RETN, RGS1, RGS13, RGS5, RHOD, RHOH, RHOJ, RHOV, RIC3, RNASE1, RNF130, ROBO2, ROBO4, RORA, RPS6KA5, RSPH1, RSPO3, RUNX3, S100A14, S100A16, S100A2, S100A8, S100A9, S100B, S100P, S1PR2, S1PR5, SAA1, SACK1A, SAMD3, SAMHD1, SAMSN1, SARAF, SCARA5, SCGB2A1, SCGB3A2, SCN7A, SDC1, SDF2L1, SEC11C, SEL1L3, SELENBP1, SELL, SELP, SEMA6A, SERINC2, SERP2, SERPINF1, SEZ6L2, SFRP1, SFRP2, SFRP4, SFTA2, SFTPA1, SFTPA2, SFTPB, SFTPC, SFTPD, SGCA, SGIP1, SH2D1A, SH2D1B, SHISA3, SIDT1, SIT1, SKAP1, SLAMF7, SLC11A1, SLC15A3, SLC15A4, SLC16A9, SLC17A9, SLC18A2, SLC22A31, SLC31A2, SLC34A2, SLC38A1, SLC45A3, SLC6A4, SLC7A7, SLCO2A1, SLCO2B1, SLIT2, SLPI, SMARCB1, SMIM14, SMIM3, SMIM5, SMOC2, SMYD3, SNX10, SNX21, SOX11, SOX17, SOX18, SOX4, SOX7, SPAG4, SPATS2, SPECC1, SPI1, SPIB, SPMIP6, SPOCK1, SPOCK2, SPON2, SRD5A3, SRPRB, SRSF7, SSR4, SSTR1, ST14, ST6GAL1, ST6GALNAC4, STAG3, STAP1, STAT4, STK17A, STK17B, STK32A, STK4, STRBP, STX3, STXBP2, STXBP6, SULF1, SULT1C2, SUSD2, SVEP1, SVOPL, SWAP70, SYNGR1, SYT12, SYT8, TACC2, TAGLN, TANC2, TBX2, TBX21, TCF21, TCF7, TCL1A, TDRD3, TEK, TESC, TESPA1, TFAP2A, TFDP2, TFPI, TFPI2, TGFBI, THBS2, THEMIS, THSD1, THY1, TIE1, TIGIT, TM4SF18, TM4SF4, TMEM100, TMEM119, TMEM125, TMEM132A, TMEM154, TMEM156, TMEM184A, TMEM233, TMEM45B, TMEM71, TMIGD2, TMPRSS4, TMT1B, TNC, TNFAIP3, TNFRSF13B, TNFRSF13C, TNFRSF17, TNFRSF21, TNFRSF25, TNFSF13B, TNNC1, TNXB, TOM1L1, TOP6BL, TOX3, TPD52, TPM2, TPPP3, TPSAB1, TPSB2, TPSD1, TPST2, TRAT1, TREM1, TREM2, TRPM4, TSC22D3, TSPAN18, TSPAN32, TSPAN6, TSPAN7, TTC38, TUBA4A, TXK, TXNDC11, TXNDC15, TYMP, TYROBP, UBE2J1, USHBP1, VEPH1, VGLL1, VIPR1, VIT, VPREB3, VSIG2, VSIG4, VSTM2L, VTCN1, VWA5A, VWF, WFDC1, WFDC2, WFDC3, WIF1, WNT10A, WNT2, XBP1, XCL2, YPEL5, ZAP70, ZBP1, ZCCHC7, ZFP36L2, ZG16B, ZNF385B, ZNF750
Column: 12935_2026_4403_MOESM2_ESM.xlsx-Table_S5-Table_S5_The_expression_differences_of_the_single_cell_maker_genes_between_C1_and_C2_subtypes_C2_vs_C1

Genes (153): A2M, ABCA3, ABCA8, ABI3BP, ACKR1, ADAM12, ADAMTS8, ADH1B, ADH1C, AFF3, AGER, AGR3, ALPL, ANGPT1, APOD, AQP4, AQP5, BTNL9, C16orf89, C4BPA, C7, CA4, CACNA2D2, CAPN8, CEACAM6, CFAP221, CFAP90, CHI3L2, CHIA, CHRDL1, CIMAP3, CIMIP1, CLDN18, CLIC3, CLU, COL1A1, CPA3, CPB2, CRTAC1, CTHRC1, CTSG, CX3CR1, CXCL17, CXCL8, CYB5A, CYP4B1, DMBT1, DPP4, DUOX1, DUOXA1, ELN, EMCN, FABP4, FAM107A, FCER1A, FCN3, FGFR2, FLRT3, FOLR1, GDF15, GGTLC1, GJB1, GKN2, GPC3, GPIHBP1, GPR87, GSTA1, GZMB, HABP2, HHIP, HOXD1, HPGD, HPGDS, HSD17B6, IGFBP3, IL33, INMT, IRX2, IRX3, ITGA8, KCNJ15, KRT16, LAMP3, LGALS4, LGI3, LMO3, LRRC36, LRRK2, MACROD2, MFAP4, MFSD2A, MMP11, MMP28, MS4A2, MS4A8, MUC21, MYEOV, MYH11, NAPSA, NKX2-1, OGN, PCP4L1, PEBP4, PGC, PIGR, PLA2G10, PLA2G1B, PLA2G4F, PPP1R1B, PRAME, PSAT1, PTPN13, RASGRF1, RHOV, RNASE1, SACK1A, SCARA5, SCGB2A1, SCGB3A2, SCN7A, SELENBP1, SFRP2, SFTA2, SFTPA1, SFTPA2, SFTPB, SFTPC, SFTPD, SHISA3, SLC22A31, SLC34A2, SLPI, SPMIP6, SPOCK1, SULF1, SUSD2, TCF21, TM4SF4, TMEM100, TMEM125, TNNC1, TNXB, TPPP3, TPSAB1, TPSB2, TSPAN7, VEPH1, VIPR1, VSIG2, WFDC2, WIF1, ZNF385B, ZNF750
Column: 12935_2026_4403_MOESM2_ESM.xlsx-Table_S6-Table_S6_The_age-_and_sex-corrected_prognostic_effects_of_the_differentially_expressed_single-cell_marker_genes

Genes (272): ACTB, ACTR10, ACTR2, ADSL, AIRIM, AK6, ALDOA, ALG10, AMBRA1, ANKLE2, ARIH1, ARMC7, ATP1A1, ATP6AP1, ATP6V0C, ATP6V1B2, ATP6V1F, BCL2L1, BUB3, CAPZB, CCNA2, CCND1, CCNL1, CDAN1, CDC16, CDC37, CDC42, CDCA5, CDK4, CENPW, CFL1, CFLAR, CHEK1, CHMP4B, CIAO3, CINP, CKAP5, CLTC, CNOT3, COPB1, COPE, COPG1, COPS6, COX17, CRKL, CTCF, CTPS1, CWC22, CYB5A, DAD1, DDX3X, DHDDS, DNAJC11, DNAJC9, DNM2, DPAGT1, DTYMK, DUT, DYNC1H1, DYNLRB1, EAF2, EEF2, EGFR, EGLN1, EIF1AX, EIF3D, EIF4A1, ELF3, ELL, EXOSC6, EXOSC8, FARSB, FAU, FBXO42, FXN, GEMIN5, GGPS1, GMPS, GOSR2, GPI, GPN2, GPX4, GRB2, GSPT1, GTPBP4, GUK1, H2BC15, HAUS1, HAUS4, HAUS5, HCFC1, HMGCS1, HNF1B, HNRNPH1, HSPD1, ICE2, INTS11, INTS6, IPO13, IRS2, ITGAV, ITGB5, KEAP1, KIF11, KIF18A, KLF5, KRAS, LONP1, LRRC57, LSM8, MAD2L2, MAGOH, MAK16, MARS2, MCL1, MCM7, MED1, MED11, MED30, MMS22L, MSTO1, MYC, NAA10, NAPG, NCAPD3, NCAPG, NCAPG2, NEDD1, NELFA, NELFB, NF2, NFS1, NMNAT1, NOP9, NPEPPS, NRAS, NSF, NUF2, NXT1, OSGEP, PAFAH1B1, PAK1IP1, PAM16, PDCD2, PDRG1, PELO, PFAS, PGD, PKMYT1, PLK1, POLE2, POLR1C, POLR2L, POLR3A, POLR3H, POP7, PPP1R12A, PPP1R15B, PPP2CA, PPP2R1A, PPP4C, PPWD1, PRKRA, PRPF38B, PSMA6, PSMB5, PSMB6, PSMG1, PSMG4, PTDSS2, PTPN11, RABGGTB, RAN, RBM14, RBM25, RBM8A, RBX1, RCC1, RHOA, RIC1, RNF4, RNGTT, RPA3, RPL14, RPL18A, RPL19, RPL22, RPL26, RPL4, RPL7A, RPP21, RPS12, RPS14, RPS3, RPS4X, RPS8, RPS9, RRM2, RUVBL1, SAE1, SARS1, SBDS, SBNO2, SCAP, SEPHS2, SEPSECS, SEPTIN4, SF1, SF3A3, SLC2A1, SLC35B1, SLC7A1, SMARCB1, SNAP23, SNAPC2, SNRNP200, SNRPB2, SOD1, SPC24, SRSF2, SRSF3, SS18L2, SUPT6H, SYS1, TAFAZZIN, TBCA, TCP1, TFRC, THAP1, TIMM10, TINF2, TOE1, TOP2A, TP53, TPX2, TRAPPC3, TRIAP1, TRMT112, TRPM7, TSC1, TSC2, TSR2, TUBB, TUBGCP2, TXNRD1, TYMS, UBE2F, UBE2M, UBE2N, UBE2S, UBIAD1, UBR4, UFM1, UROD, USP7, UXS1, VCP, VPS25, VPS4A, VPS54, WASHC2C, WDR1, WDR18, WDR7, WDR82, WEE1, XRN1, YARS1, YARS2, YRDC, ZKSCAN7, ZMAT2
Column: 12935_2026_4403_MOESM2_ESM.xlsx-Table_S8-Table_S8_Correlations_of_key_gene_expression_with_knockout_effects_and_target_genes_in_LUAD_cell_lines

Paper: PMC13587500
